Source: Rummagene, which extracts columns of genes from supplementary tables. Genes are given as human symbols even where the study used another organism, and not in the table's order.

Genes (7): SOD2, GPX1, NPPA, GPX3, GAPDH, NPPB, SOD1
Column: DM2021-3625662.nxml--Gene_name
Caption: extension 60 seconds, a total of 35 cycles. The primer sequence is shown in **Table 1**  Real-time PCR primersα-MHCβ-MHCSirt1SOD1SOD2GPX1GPX3ANPBNPIκK-αIκB-αP65GAPDH

Paper: PMC8642028
